Paper: PMC8798498
Source: Rummagene, which extracts columns of genes from supplementary tables. Genes are given as human symbols even where the study used another organism, and not in the table's order.

Column: tcr-08-01-255.nxml--Gene_name
Caption: ****  Detail information of 10 genomic aberrations in SCLC patientsEGFRExon 19Exon 21KRASPIK3CAPTENExon 5
Genes (5): BRAF, EGFR, PIK3CA, KRAS, PTEN
